Paper: PMC12190972
Source: Rummagene, which extracts columns of genes from supplementary tables. Genes are given as human symbols even where the study used another organism, and not in the table's order.

Column: biomimetics-10-00361.nxml-Table_12-F
Genes (10): ATP5PF, F10, F11, F12, F2, F3, F5, F7, F8, F9
